Paper: PMC12268665
Source: Rummagene, which extracts columns of genes from supplementary tables. Genes are given as human symbols even where the study used another organism, and not in the table's order.

Column: main.nxml-Table_1-Gene; mmc1.pdf-0-Gene
Genes (6): TLR1, TLR10, TLR2, TLR4, TLR5, TLR6

Column: mmc1.pdf-3-TLRs
Genes (5): TLR1, TLR10, TLR2, TLR5, TLR6
